Paper: PMC8211852
Source: Rummagene, which extracts columns of genes from supplementary tables. Genes are given as human symbols even where the study used another organism, and not in the table's order.

Column: 41467_2021_24044_MOESM8_ESM.xlsx-trans-loop-nearest_genes
Caption: the translocated chromosomes, which we named translocation-mediated neo-loops (Supplementary Fig. 3b and Supplementary Data **5**)  Supplementary Data 5
Genes (23): CDK6 RANBP17 SNAPC3 HOXA13 DIPK1A FBRS SCN4B HOXA10 TRB FOXR1 CD59 VPS50 RHOT1 TDRD3 ANK1 HIBADH NEBL TLX3 CASK KCNIP1 MYC NYX SOX18

Column: 41467_2021_24044_MOESM8_ESM.xlsx-trans-loop-Unnamed_15
Caption: the translocated chromosomes, which we named translocation-mediated neo-loops (Supplementary Fig. 3b and Supplementary Data **5**)  Supplementary Data 5
Genes (18): HOXA13 TRA CNEP1R1 ETS2 TAL2 ESF1 CYP46A1 LRRC8C SETD3 MYC ERG ADGRE1 PGAP2 RFX2 BCL11B DAD1 RUNX1 CCDC83

Column: 41467_2021_24044_MOESM7_ESM.xlsx-translocations-Unnamed_20
Caption: major driving forces for tumorigenesis31, especially for leukemia1. By adapting hic_breakfinder32 (“Methods”), we identified **4**  Supplementary Data 4
Genes (39): CXCR5 EPHA7 HOXA13 PSIP1 KMT2A TRB TMPRSS15 ANKRD62 LRRC8C RNF216 NOX3 CCDC71L BRINP3 FOXO1 MLLT10 KCNT2 TASP1 OPRM1 DNAH14 ARID1B PLA2G4A MATN1 RBP5 TRA2A SET EVX1 CSMD3 DNAJC15 KIF21B FBRS TNIP3 NKX6-3 NAMPT RANBP17 MYC GALNT17 ZNF263 ADGRV1 LMO2

Column: 41467_2021_24044_MOESM7_ESM.xlsx-translocations-Unnamed_23
Caption: major driving forces for tumorigenesis31, especially for leukemia1. By adapting hic_breakfinder32 (“Methods”), we identified **4**  Supplementary Data 4
Genes (35): ZNF512B CNEP1R1 ESRRG TAL2 TUBB4A KCND2 TDRD3 MARK1 PCDH9 SLITRK1 NUP214 NUP98 GALNT17 LHFPL3 NAPEPLD TRA ARID1B UPK3B TMEM38B FRK FAM174A SCAF4 BCL11B CDK6 MLLT1 ETS2 DDX3X RERGL PSMG1 EVX1 SRCAP SOX5 PICALM DIPK1A RUNX1

Column: 41467_2021_24044_MOESM7_ESM.xlsx-translocations-Unnamed_26
Caption: major driving forces for tumorigenesis31, especially for leukemia1. By adapting hic_breakfinder32 (“Methods”), we identified **4**  Supplementary Data 4
Genes (40): KCNT2 EVX1 ZNF263 DNAJC15 TASP1 KMT2A NOX3 GALNT17 MANEA RANBP17 NCAM2 NDNF NKX6-3 ARRDC3 INAVA LRRC8C TRA2A OPRM1 ARID1B CCDC71L PTPRU MLLT10 LMO2 HOXA13 DNAH14 IMPA2 BRINP3 SET NAMPT KCNV1 FOXO1 PLA2G4A SRCAP CRLF3 MYC PSIP1 RNF216 TRB RBP5 DDX6

Column: 41467_2021_24044_MOESM7_ESM.xlsx-translocations-Unnamed_29
Caption: major driving forces for tumorigenesis31, especially for leukemia1. By adapting hic_breakfinder32 (“Methods”), we identified **4**  Supplementary Data 4
Genes (34): NUP98 BCL11B GALNT17 ARID1B ANKRD7 TUBB4A ORC5 PMPCB NUP214 SCAF4 ZNF512B RUNX1 TRA HOXA13 HS3ST5 SPRY2 TMEM38B ST8SIA4 FBRS PSMG1 ACER1 PICALM LMO3 CDK6 GSDMC DDX3X DIPK1A ETS2 LRRC37B HEATR3 UPK3B SOX5 TDRD3 GPATCH2
